Paper: PMC6881453
Source: Rummagene, which extracts columns of genes from supplementary tables. Genes are given as human symbols even where the study used another organism, and not in the table's order.

Column: 41467_2019_13140_MOESM4_ESM.xlsx-Foglio1-Unnamed_1
Caption: modified by D3-depletion (Fig. 6a). In particular, 22 EMT-positive regulators, among which vimentin, N-cadherin, ZEB-**1**  Supplementary Data 1
Genes (89): ACTB AHNAK AKT1 B2M BMP1 BMP2 BMP7 CALD1 CAMK2N1 CAV2 CDH1 CDH2 COL1A2 COL3A1 COL5A2 CTNNB1 DESI1 DSC2 DSP EGFR ERBB3 ESR1 F11R FGFBP1 FN1 FOXC2 FZD7 GAPDH GEMIN2 GNG11 GSC GSK3B HPRT1 IGFBP4 IL1RN ILK ITGA5 ITGAV ITGB1 JAG1 KRT14 KRT19 KRT7 MAP1B MMP2 MMP3 MMP9 MSN MST1R NODAL NOTCH1 NUDT13 OCLN PDGFRB PLEK2 PTK2 PTP4A1 RAC1 RGS2 RPLP0 SERPINE1 SMAD2 SNAI1 SNAI2 SNAI3 SOX10 SPARC SPP1 STAT3 STEAP1 TCF3 TCF4 TFPI2 TGFB1 TGFB2 TGFB3 TIMP1 TMEFF1 TMEM132A TSPAN13 TWIST1 VCAN VIM VPS13A WNT11 WNT5A WNT5B ZEB1 ZEB2
